Paper: PMC10623725
Gene lists read by software from the paper's tables and supplementary files (Rummagene). Names were converted to human gene symbols, whatever the organism studied; row order is not kept.

Column: 12987_2023_482_MOESM2_ESM.xlsx-BTB_DEGs-BBB_enriched
Caption: levels (n = 4). Representative immunofluorescence images of BBB and BTB microvessels at day **2**  Additional file 2: Data S1. Summary of bulk RNA-sequencing data. (Tab 1) Differentially expressed genes (DEGs) between BTB versus BBB microvessels in vitro. (Tab 2) DEGs between BTB versus BBB microvessels from patient samples [41], including shared DEGs from Tab 1. (Tab 3) DEGs between BTB microvessels cultured with and without macrophages
Genes (443): ABCA13, ABCG2, ACAA2, ACTMAP, ADAMTS1, ADAMTS5, ADAMTSL1, ADCY5, ADGRL2, AGGF1, AHRR, AIF1L, ALDH3A1, AMHR2, ANKDD1B, ANKRD35, ANKRD36, ANO2, ANP32A, ANP32E, APELA, APEX1, ARHGAP28, ARHGEF26, ASF1B, ASRGL1, ATP2B1, ATP5F1A, ATP8B4, ATP9B, AUH, BAZ2B, BDH2, BEX3, BFSP1, BIRC5, BLTP3A, BMP4, BTBD3, C21orf58, C2orf15, CA2, CACNG8, CALR, CBS, CBX1, CBX5, CCDC3, CCKBR, CCNP, CD36, CDAN1, CDC45, CDKN2AIP, CEP162, CEP78, CHN1, CKAP2, CLDN6, CNOT6, CNR1, COA3, COG4, COG8, COL26A1, COL2A1, COL9A1, COLEC12, COMMD4, CPSF2, CRABP1, CRISP3, CTSC, CTSV, CXXC1, CXXC4, CYP26A1, CYP2C18, DDIT4L, DDX3Y, DEGS2, DERL3, DGKD, DHFR, DIS3L, DLGAP5, DLX5, DMD, DNAJC6, DNMT3B, DOCK2, DOLPP1, DPPA4, DPY19L3, DSP, DYNC1I1, EDDM3B, EDNRB, EGR2, EID1, EIF1AY, EIF3C, EIF3CL, EPB41L3, EPHB3, ERBB4, ESF1, EXOSC6, EYA1, FADS2, FAM110D, FAM120AOS, FAM186B, FAM53C, FANCG, FBXO10, FGF9, FKBP10, FLRT3, FMO3, FNDC3A, FREM1, FREM2, FTH1, FUS, FXYD6, GAMT, GATA6, GGT5, GMNN, GNPDA1, GOLIM4, GOSR2, GPC3, GPX2, GPX3, GRIP2, GSTA4, GSTCD, GTF2I, GTF3C5, GTF3C6, GTPBP6, GTSE1, H1-5, H4C3, HAND1, HAPLN1, HAPLN4, HAUS5, HDIP1, HECTD2, HEY1, HIRIP3, HMGB2, HMGN2, HMGN3, HNRNPA1, HNRNPA3, HNRNPD, HNRNPM, HOXA1, HOXB2, HS2ST1, ID1, ID2, ID3, ID4, IDE, IFT172, IGF2BP1, IGSF9, ILF2, ILF3, IP6K1, IPO9, IQCK, ITGA11, ITGA9, JMJD1C, KANK4, KAT6B, KAZN, KCNK5, KIF22, KITLG, KLHDC3, KLHL13, KRI1, KRT23, KRT80, KTN1, LAMA1, LCP1, LDB1, LIN28A, LIN28B, LMO4, LPAR3, LRP2, LRRC75A, LRRTM4, LRTM1, LUC7L, LUC7L3, MACROH2A2, MAGEF1, MAN1A1, MANBA, MAPDA, MARCHF1, MARCKSL1, MATR3, MCM2, MCM5, MCM7, MEIS1, METTL17, MFSD8, MID1, MKS1, MLST8, MPDU1, MPPED2, MRPL57, MSANTD2, MSX2, MT-ND1, MT-ND2, MT-ND6, MTUS2, MYB, MYCN, NASP, NCAM1, NDN, NDRG2, NECTIN3, NFE2, NR4A2, NRDE2, NRP2, NSG1, NTNG2, NUP160, NUP58, NXPH4, OGT, ORC1, ORC6, P3H1, PAPOLA, PAQR8, PARD6A, PBX1, PCBP2, PCDH10, PCDHA5, PCDHB2, PCDHB7, PCDHGA12, PCM1, PCNX3, PDGFC, PEG10, PENK, PGAP2, PGC, PHOSPHO2, PIK3R4, PIMREG, PIP5K1A, PKDCC, PLD3, PLIN5, PMFBP1, PNMA3, POLA1, PPIG, PPP1R21, PPP2R2A, PPP2R2B, PPP5C, PPP6R2, PRDM6, PRIM1, PRKD1, PRTFDC1, PRTG, PRXL2A, PSPC1, PSRC1, PTCHD1, PTDSS2, PYGO2, RAB15, RAD9B, RANBP1, RASGEF1C, RASL10A, RBM4, RCC2, RELCH, REN, RIMKLB, RIPOR3, RIPPLY3, RNF215, ROR2, RPA1, RPA2, RPS23, RTL10, RTL9, SAMD11, SCAPER, SCUBE3, SEMA6A, SEMA6D, SERPING1, SFT2D3, SFXN2, SIPA1L2, SLC16A10, SLC16A9, SLC25A11, SLC2A13, SLC2A14, SLC2A3, SLC38A1, SLC38A2, SLC39A8, SLC40A1, SLC4A8, SLC7A8, SLC9A8, SLCO5A1, SLITRK5, SMAD6, SMAD7, SMARCA1, SMARCC1, SMARCC2, SMARCD1, SMCO3, SNCA, SNX32, SOX8, SPAG7, SPIRE2, SPMAP2L, SPSB4, SRPRB, SRRT, SRSF1, SRSF11, SSRP1, SST, STAG1, STAG2, STEAP1B, STK32A, STMN1, STOM, STRBP, STXBP6, SUMF2, SV2A, SYNDIG1, TACC3, TALDO1, TARBP1, TARDBP, TAS1R3, TBX3, TCN2, TFAP2A, TFEC, TGM3, TGS1, THADA, THOC1, THOC6, TIMCC, TIMELESS, TM7SF2, TMEM106C, TMEM117, TMEM170A, TMEM260, TMPRSS11F, TMPRSS4, TMT1A, TNRC6B, TOP2A, TP53BP1, TP53I3, TRA2B, TREM1, TRIM13, TRIM27, TRIM71, TRIM9, TRMT13, TRMT9B, TSSC4, TXNL4A, TYRO3, UBE2G1, UBE4A, UHRF1, UMPS, UNC5B, UNC5C, VAT1L, VCAN, VILL, WASF1, WDR18, WDR19, WDR33, WFIKKN1, WNK3, WNT5A, XRCC1, XRCC5, ZBTB34, ZCCHC3, ZDHHC16, ZMIZ1, ZMYM2, ZNF284, ZNF3, ZNF547, ZNF620, ZNF629, ZNF689, ZNF714, ZNF778, ZNF830, ZNG1B, ZSCAN4, ZWINT

Column: 12987_2023_482_MOESM2_ESM.xlsx-BTB_DEGs-BTB_enriched
Genes (918): A1BG, AACS, ABCC2, ABCC9, ABHD14B, ACOT11, ACOT9, ACP7, ACSL1, ACSL5, ACTA1, ACTB, ACTG1, ACTN1, ACTR3, ADA, ADAM12, ADAM8, ADAM9, ADAMTS2, ADAP1, ADGRE2, ADIRF, ADK, ADORA2B, ADRB2, AFF3, AGPAT2, AGPAT3, AIFM2, AKAP12, ALAS1, ALDH1A3, ALDH3B1, ALG2, ALG3, ALOX12B, ALOXE3, AMBRA1, AMFR, AMIGO2, AMPD3, ANKFN1, ANKRD13A, ANKRD29, ANXA2, ANXA8, ANXA8L1, AP3S1, APOBEC3A, APOBEC3B, APOL1, APOL6, APOO, ARF1, ARF4, ARHGAP18, ARHGDIB, ARHGEF33, ARL14, ARL14EPL, ARPC1B, ARPC4, ARRDC1, ARSI, ASAP2, ASH2L, ASPH, ASS1, ATG12, ATP13A3, ATP23, AVPI1, B2M, B3GNT3, B3GNT4, B3GNT5, B4GALT3, BAG3, BAIAP2, BARX1, BATF, BBOX1, BCAR3, BEGAIN, BHLHE40, BLCAP, BLVRA, BLVRB, BLZF1, BMP2, BST2, BTBD10, BTNL9, BUD23, C11orf91, C12orf56, C1orf87, C5orf63, CABLES1, CACNA1A, CACNB1, CALCOCO2, CAMK2N1, CAPG, CAPN2, CAPS, CARD19, CASP8, CAST, CATSPER1, CATSPERZ, CAV1, CAV2, CAVIN1, CBFA2T3, CBLC, CBR1, CCDC69, CCDC71L, CCDC9B, CCL28, CCN1, CCN2, CCND1, CCND3, CCRL2, CCZ1B, CD163L1, CD44, CD46, CD47, CD59, CD68, CD82, CD9, CDC42EP1, CDC42EP3, CDC42EP4, CDK12, CDK4, CDKN2A, CDSN, CEACAM1, CEBPB, CFLAR, CHCHD2, CHRDL1, CHST15, CHST7, CKS2, CLDN7, CLIC3, CLIP2, CLTB, CMC2, CMTM7, CNDP2, CNN1, COL6A1, COL6A2, COL9A3, COMT, COPB1, COPRS, COPS7A, CORO1C, CORO6, COTL1, COXFA4L3, CPM, CPPED1, CPT1A, CRAT, CRIP1, CSAG1, CSAG2, CSAG3, CSE1L, CSF3, CTBS, CTDSP2, CTSB, CTSF, CTSH, CTTN, CXCL14, CXCL16, CXCL8, CXorf38, CYC1, CYCS, CYP27B1, DAGLB, DAPP1, DCBLD2, DDRGK1, DDX27, DDX53, DEGS1, DGAT2, DHCR24, DNAJA4, DNAJB5, DNTTIP1, DPM1, DPP7, DRAP1, DTX3L, DUSP1, DUSP10, DUSP3, DUSP4, DYNLT3, EBNA1BP2, ECHDC3, ECM1, ECM2, EDEM1, EDN1, EEF1A2, EFHD1, EFHD2, EGR1, EHD1, EHD2, EHD4, EHF, EIF2AK2, EIF2S2, EIF3M, EIF4EBP1, EIF6, ELF4, ELK3, ELL2, ELOVL1, ELP4, EMP1, EMP3, EMX1, EN1, EPGN, EPHA2, EPS8, ERBB2, ERRFI1, ESR1, ESRRA, ESYT3, ETV4, EVPL, EXOC3, FAM107B, FAM133A, FAM174B, FAM20C, FAM24B, FAM25A, FAM25C, FAM25G, FAM91A1, FAR1, FBLN2, FBXL13, FBXO32, FBXO38, FCHO1, FGD3, FGD6, FGF20, FHDC1, FHL2, FILIP1L, FLNB, FLOT2, FNDC4, FOSL1, FOXD1, FOXF2, FOXK1, FOXQ1, FPR1, FRMD3, FUT3, FXYD3, FXYD5, FYB1, FYTTD1, FZD6, G0S2, GADD45B, GAS6, GBP1, GBP4, GBX2, GDF15, GFI1, GFPT2, GIT1, GJA3, GJA5, GLIPR1, GLS, GNA15, GNAI2, GNAL, GPC1, GPI, GPR137B, GPR87, GPRC5A, GRAMD2B, GRB7, GRPEL1, GRTP1, GSDMA, GSDMD, GSN, GSS, GSTA1, GTF2E2, GTF2H1, GUK1, H1-1, HAGHL, HCAR1, HECTD4, HEG1, HGS, HIP1R, HKDC1, HLA-A, HLA-B, HLA-C, HLA-E, HLA-F, HLX, HM13, HMGA1, HMGCL, HMOX2, HOXA10, HOXA11, HOXC10, HOXC9, HPCAL1, HRCT1, HS3ST3A1, HSD17B2, HSD3B1, HSDL2, HSPA1A, HSPA1B, HTATIP2, ICAM1, IDH3A, IDS, IER3, IER5, IFI27, IFI30, IFI44, IFI6, IFIH1, IFIT1, IFIT2, IFIT5, IFITM1, IFNGR1, IFTAP, IGFBP5, IKBKB, IL13RA2, IL15RA, IL18R1, IL1RAPL1, IL32, IMPDH1, INHBA, INHBB, INPP4A, IPPK, IRAK1, IRF1, IRF2BP2, IRF7, IRF9, ISG15, ISG20, ISL2, ISOC2, ITCH, ITGA2, ITGA3, ITGA5, ITGB1, ITGB1BP1, ITGB4, ITGB6, ITPR3, ITPRID2, JAK1, JAK3, JCAD, JPH2, JUN, JUNB, KCNIP3, KCNK1, KCNQ3, KCTD13, KCTD5, KLF10, KLF6, KLF7, KLHL25, KLK5, KLK6, KLK7, KLK8, KLK9, KRABD1, KRT33B, KRT5, KRT6A, L1CAM, LAD1, LAMC2, LAMP2, LCA5L, LCN2, LDHA, LEFTY1, LEFTY2, LETM2, LGALS1, LGALS3, LGALS3BP, LIMA1, LIPA, LIPH, LITAF, LMCD1, LMNA, LOXL1, LPGAT1, LRIG3, LRP10, LRRC59, LSM12, LTB, LTBR, LXN, LY6E, LYPD3, LYPLA1, MAFG, MAGEA12, MAGEA2, MAGEA2B, MAGEA3, MAGEA6, MAGEC1, MAGEC2, MAMLD1, MAOA, MAP1LC3C, MAP6D1, MAPK13, MAPK9, MAPKAPK3, MARCHF9, MCAM, MCF2L, MCMDC2, MEAK7, MED24, MEI1, MESP1, MET, METTL1, METTL23, MFN1, MGAM, MGLL, MICA, MIEN1, MILR1, MKRN2, MKX, MMD, MMP9, MPHOSPH6, MPP2, MPP3, MPZL2, MR1, MROH6, MROH7, MRPL33, MRPS10, MRPS5, MSN, MT2A, MUC20, MVP, MYADM, MYC, MYEOV, MYO18A, MYO1E, MYOF, MYOT, MYPN, N4BP1, NAA20, NAA25, NABP1, NALCN, NANS, NCF4, NDFIP2, NDUFS2, NEDD9, NEK6, NEK7, NELL2, NET1, NETO2, NEURL1, NEURL3, NFE2L3, NFIA, NFIX, NFKB2, NFKBIA, NLRP2, NMB, NPPB, NPY, NR1D1, NR1I3, NRG1, NSD3, NSMCE1, NSMF, NTN4, NUAK2, NUDT22, NXF2, NXF2B, NXPE3, OAF, OAS1, OAS2, OAS3, OASL, ODAD2, OGFR, OLFM1, OLFML2B, OLFML3, OPLAH, OPTN, OR4C6, ORMDL3, OS9, OSBPL2, OSGIN1, OSGIN2, OXTR, PADI1, PADI3, PALLD, PARG, PARP10, PARP12, PARP14, PARP3, PARP4, PARVA, PAX8, PAX9, PCDH1, PCDHA10, PCDHA7, PCDHA9, PCED1B, PCK2, PDHX, PDLIM2, PDLIM3, PDLIM5, PECAM1, PFDN2, PFKP, PGK1, PHF11, PHLDA1, PHLDB2, PHYHIP, PI3, PIGU, PIK3CB, PIP4K2C, PLA2G2F, PLA2G4C, PLAC8, PLAT, PLAU, PLAUR, PLB1, PLBD1, PLD6, PLEC, PLEKHA2, PLEKHF1, PLIN3, PLP2, PLPBP, PLPP2, PLSCR1, PNLIPRP3, PNPO, POLR1B, POU6F2, PPARG, PPIF, PPP1R14C, PPP1R15A, PPP2R2C, PPP2R5B, PPRC1, PQBP1, PRDM4, PRDX1, PRDX4, PRDX6, PRKCA, PRKCD, PRNP, PROSER2, PRSS23, PRSS3, PRUNE2, PSCA, PSMA1, PSMA7, PSMB8, PSMB9, PSMD3, PSME1, PSORS1C2, PTGES, PTK2B, PTK6, PTPN20, PTPRS, PURB, PWP1, PYCR1, QNG1, QPCT, QTRT2, RAB11FIP5, RAB29, RAB2A, RAB5IF, RAB9B, RAET1G, RAET1L, RBP7, RDH10, REEP6, RELB, RELN, RETSAT, RFLNB, RFTN1, RGS19, RHBDF2, RHBDL2, RHOF, RIGI, RIN1, RIPK2, RITA1, RMDN2, RNASET2, RNF114, RNF144B, RNF149, RPL19, RPP25, RPS21, RRAD, RRAS, RRAS2, RRP12, RSAD2, RTBDN, RUNX3, S100A14, S100A16, S100A6, S100A9, S100P, S1PR5, SACK1A, SAMD9, SAT1, SCD5, SCEL, SDC4, SDCBP, SDHA, SDHB, SDR42E1, SEC14L2, SEC14L6, SELENOM, SELENOT, SERGEF, SERINC2, SERINC3, SERPINB1, SERPINB5, SERPINE1, SERPINF1, SETD7, SETD9, SF3B6, SFN, SFRP1, SFXN3, SGK1, SGMS2, SGPP2, SH2B3, SHFL, SIAH2, SIRPB1, SIRPB2, SIRPG, SIX2, SLC10A3, SLC13A3, SLC15A4, SLC16A14, SLC20A1, SLC25A32, SLC25A43, SLC26A6, SLC37A2, SLC3A2, SLC6A8, SLC8B1, SLCO3A1, SLCO4A1, SLMAP, SLPI, SMAD3, SMIM26, SMIM29, SMOX, SMURF2, SNAI2, SNX10, SOD1, SOWAHC, SOX15, SOX18, SP100, SPAG8, SPHK1, SPRYD3, SQOR, SQSTM1, SRGAP1, SRXN1, SSUH2, STAB1, STARD3, STAT1, STAU1, STING1, STK3, STK32C, STK4, STK40, STX12, STX1A, STXBP1, SUN1, SUN3, SUSD3, SYNGR2, TACSTD2, TAGLN, TAGLN2, TAP1, TAPBP, TATDN1, TBC1D2, TBL3, TCIM, TDRD7, TEX264, TFAP2C, TFPI, TGFB2, TGFBR2, TGFBR3L, TGIF2LX, TGM2, THBS1, TIMP3, TM2D1, TM2D2, TM4SF1, TMBIM1, TMC5, TMC6, TMEM158, TMEM40, TMEM61, TMEM74B, TMSB4X, TNFAIP1, TNFAIP2, TNFAIP3, TNFRSF18, TNFRSF1A, TNFRSF21, TNFRSF4, TNFRSF9, TNFSF15, TNIP1, TNS4, TOM1, TOMM34, TOX2, TP53RK, TPBG, TPCN1, TPD52L2, TPTE, TRADD, TRIB3, TRIM14, TRIM25, TRIM47, TRPM2, TRPM4, TSFM, TSG101, TSPAN1, TSPAN15, TSPO, TUBB2A, TUBB6, TXN, UAP1, UBC, UBD, UBE2L6, UBL4A, UBQLN1, UBTD1, UEVLD, UFC1, UGCG, UHMK1, UNC13D, UNC93B1, UPK3B, UPP1, UQCC5, VAMP3, VAMP8, VAV1, VCL, VCX3A, VCX3B, VEGFA, WBP2, WNK2, WNT10B, WNT16, XG, XKR9, XKRX, XYLT1, YBX1, YWHAB, ZC3HAV1, ZDHHC7, ZFP36, ZFYVE1, ZIC5, ZNF248, ZNF257, ZNF274, ZNF296, ZNF343, ZNF37A, ZNF492, ZNF502, ZNF528, ZNF556, ZNF615, ZNF706, ZNF716, ZNF880, ZNF98, ZNFX1, ZPLD1

Column: 12987_2023_482_MOESM2_ESM.xlsx-BTB_macrophage_DEGs-BTB_enriched
Genes (46): ABCB7, ACP5, ANGPT2, ANK1, ANKRD31, BNIPL, CCDC69, CD69, CHODL, COL17A1, COL3A1, COL5A2, DCN, DSP, DUSP19, FGF20, FOXL1, FREM1, GATA5, GC, GDF6, GJA4, ISM2, ITGB8, ITIH5, KCNK3, KCNV1, LRCH2, LRFN5, MAB21L4, MED23, MRC2, PLA2R1, PRKN, PRSS8, PTPRF, SACS, SHROOM4, SLC60A1, STT3A, TNFRSF4, UGT3A2, WNT6, YY2, ZNF799, ZSWIM5

Column: 12987_2023_482_MOESM2_ESM.xlsx-BTB_macrophage_DEGs-BTB_macrophage_enriched
Genes (135): ACSL1, ADAMDEC1, ADPRH, AHRR, AIF1, ALOX5AP, AOAH, APBB1IP, AZU1, BCL2A1, BHLHE22, C1orf162, C2, C3orf80, CARD9, CASP1, CCDC177, CCL5, CD209, CD300C, CD36, CD68, CEACAM4, CHI3L1, CMPK2, CRACR2A, CSF2RB, CTSD, CYBB, CYP4F12, DGKI, DHX58, DMRTA2, DNAJC5B, DOCK2, DOK2, DSCAM, DYNLT5, ELANE, EXOC3L1, F13A1, FA2H, FABP4, FCER1G, FCGR2A, FCGR3A, FCGRT, FGR, GPNMB, GPR35, GPR65, GTSF1, HAPLN4, HP, HPCAL4, HPR, HS3ST1, IFI30, IL4I1, IPCEF1, IRAK3, IRF5, ITGA9, ITGAL, ITGB7, ITPKB, KCNH3, KLHL41, LAIR1, LAPTM5, LCN2, LPL, LYZ, MCEMP1, MKS1, MNDA, MROH8, MS4A7, MTSS1, MYB, NANOG, NCAM1, NCKAP1L, NECAB2, NFYC, NLRC5, NR4A3, P2RY8, PCDHGB5, PDE1B, PIK3AP1, PLEK, PLIN2, PPARGC1B, PPT1, PRAM1, PRAME, PREX1, PRTN3, PTGS1, PTPN7, RAD9B, RNASE2, RNF212, RPS4Y1, SAA1, SASH3, SDS, SIGLEC1, SLC11A1, SLC2A5, SLFN11, SMAP2, SRGN, STYXL2, TDO2, TFEC, TKTL1, TLR1, TLR2, TMEM260, TNFRSF25, TNFSF10, TREM2, TXNIP, TYMP, TYROBP, VSIG4, XAGE1A, XAGE1B, ZC3H12A, ZMPSTE24, ZNF2, ZNF354C, ZNF547
